Paper: PMC2965092
Gene lists read by software from the paper's tables and supplementary files (Rummagene). Names were converted to human gene symbols, whatever the organism studied; row order is not kept.

Column: pone.0013658.s001.xls-Liangos_SOM_Table1-GeneName; pone.0013658.s001.xls-Appendix_2-GeneName
Caption: analysis. A detailed list of the significantly regulated genes is presented in supplemental SOM **Table S1**  SOM Table S1(0.87 MB XLS)  Click here for additional data file
Genes (562): ABCF1 ABHD13 ABHD14A ABHD14B ACOX2 ACSL1 ACSL3 ADA ADAM9 ADCY4 ADGRG3 ADGRG5 ADRB2 AGFG1 AGTPBP1 AIP AKR1B1 ALG1 ALMS1 ALOX5AP ANKRD22 ANKS1A ANXA3 AP1G1 APAF1 APBA2 APMAP AQP9 AREG ARG1 ARHGEF17 ARID5A ARL11 ARL4C ARL8A ARRDC2 ASPH ATIC ATP11A ATP11B ATP6V1C1 ATP8B2 ATP9A B3GNT2 B3GNT5 B4GALT4 BAZ1A BBC3 BCL11B BCL2A1 BCL3 BCL6 BCLAF3 BIN1 BIN3 BMX BNIP2 BST1 BUB3 C1QA C1QB C9orf72 CA4 CAB39 CABIN1 CAD CARD11 CARD6 CASP6 CBR1 CCDC47 CCNH CD177 CD247 CD5 CD55 CD58 CD6 CD63 CD81 CD96 CDC25B CDC40 CDK5RAP2 CDK6 CDKN1C CEBPB CEBPD CFAP20 CHD7 CHERP CHMP7 CHST12 CHST14 CIRBP CKAP4 CLEC4D CLEC4E CLIC1 CLTCL1 CNIH4 COL14A1 COLGALT1 COQ4 CPD CPEB4 CR1 CREM CRISP2 CRY2 CSGALNACT2 CSK CSNK1D CST7 CTSC CTSF CUTA CUX1 CX3CR1 CXCR3 CYB561 CYB561A3 CYP1B1 DACH1 DAXX DBNDD2 DBP DCAF10 DCP2 DDAH2 DDX51 DDX59 DERL2 DGCR6 DGCR6L DHRS3 DNPEP DOK3 DPY19L3 DTX3 DYRK2 DYSF E2F3 ECHDC3 ECHS1 ECI2 EEIG1 EFNB1 ERLIN1 ESYT1 ESYT2 ETS2 EVL EXOC6 F12 F5 FAM110A FAM20A FAM53B FANCG FAR1 FARS2 FBXL16 FBXL5 FBXO28 FBXO30 FBXO38 FBXW2 FCAR FCMR FGD4 FHIP2A FKBP5 FKBP9 FLOT1 FLOT2 FOLR3 FPR1 FPR2 FRMD4B G0S2 GADD45A GALNT14 GALT GAPDH GBP4 GCA GCLM GCNT1 GEMIN4 GGTLC1 GGTLC2 GK GLT1D1 GOLGA2 GOT2 GPR132 GPR160 GPR183 GPR84 GRB10 GRK5 GTPBP6 GYG1 GYS1 HADH HDAC4 HEBP2 HGF HIBADH HIF1A HIPK2 HK3 HMGB2 HPS4 HSD17B12 HSD17B8 HVCN1 ICAM2 IDI1 IDO1 IER3 IFNGR1 IFT172 IL10RB IL18R1 IL18RAP IL1R2 IL1RAP IL21R IL2RB IL32 IL4R IMP3 IMPDH2 INPP4B IRAK3 ISLR2 ITGAM ITGB1 ITGB7 ITPKC IVNS1ABP KBTBD6 KBTBD7 KCNE1 KDM2B KIF1B KIF22 KIF5B KLF6 KLHL2 KLHL8 KMT5A KRT3 LAMB3 LAT LCK LDAF1 LDHA LFNG LIG1 LILRA5 LIN7A LRFN3 LRIG1 LSM4 LTB4R LTBP4 LYSMD2 MAEA MAFG MAGED1 MAGED2 MAN1C1 MAP2K6 MAP3K14 MAP4K1 MAP4K4 MAPK14 MCEMP1 MCM3 MCTP1 MCTP2 MEF2A METTL9 MFNG MGAM MLLT6 MMP9 MORC2 MRPL49 MRPS27 MS4A4A MSL3 MSRA MTARC1 MTMR3 MTMR6 MXD3 MXD4 MYO5A NAIP NAMPT NAP1L1 NCBP3 NDUFAF7 NEIL1 NELFCD NFATC1 NFKBIA NIBAN1 NIN NIPAL3 NLE1 NLRC4 NLRP12 NOA1 NOB1 NOL6 NPRL2 NR1H3 NR2C2AP NSUN7 NTHL1 NTNG2 NUB1 NUDCD3 NUP58 NXT1 OLAH OLIG1 OPLAH OSBPL9 OSCAR OSM OTULINL PADI4 PARP1 PASK PBXIP1 PCMT1 PCNX1 PDPK1 PDSS1 PDZD8 PEBP1 PECR PELI1 PFKFB2 PFKFB3 PFKM PGD PGK1 PGLYRP1 PGM1 PHC2 PHF20L1 PHF21A PHTF1 PJA1 PKNOX1 PLAAT4 PLB1 PLCH2 PLD1 PLEKHF1 PLK3 PLXNC1 PNMA1 POLE3 POLRMT PPARG PPM1G PPP1R9B PPP3CC PPP4R2 PRDM5 PRG2 PRKCQ PRMT1 PRPF38A PRSS33 PSEN1 PSMD12 PSME1 PSTPIP2 PTEN PTPN22 PTPRCAP PTX3 PXK PXYLP1 PYGL PYGO2 QSOX1 RAB27A RAB8B RABGEF1 RASA2 RASGEF1A RASGRP1 RBBP7 RBM3 RBM4B REPIN1 RETN RFLNB RFTN1 RFX2 RGR RHOC RHOF RHOH RIF1 RIPOR1 RIT1 RLIM RNASE2 RNF135 ROCK1 RP2 RPL18 RPUSD2 RRAS RTN1 RUNX3 RUSF1 S100A12 S100A6 S100A8 S100A9 S100P S1PR5 SAMD8 SAMSN1 SAP30L SAR1B SAT1 SBF2 SCCPDH SCLY SCRN1 SDHAF3 SEMA4C SERPINB1 SERPINB8 SFXN5 SH3BP5 SH3GLB1 SHMT2 SIGLEC9 SIPA1L2 SIT1 SKAP1 SLA SLAMF1 SLC11A1 SLC1A3 SLC22A15 SLC22A7 SLC25A40 SLC26A6 SLC27A3 SLC2A14 SLC2A3 SLC2A4RG SLC35F5 SLC36A4 SLC37A3 SLC38A2 SLC44A1 SLC49A4 SLC51A SLC8A1 SLC9D1 SLCO4C1 SMAD3 SNAP47 SNU13 SNX13 SOCS3 SPN SPOCK2 SPTLC2 SRPK1 SSRP1 ST6GALNAC3 ST6GALNAC6 STAT4 STK17B STRN3 SULT1B1 SUMF2 SUSD3 SYTL3 TAF6 TBC1D7 TBC1D9 TBX21 TCF3 TCF7 TDP1 TDRD9 TECR TFF3 THAP4 TLE5 TLR4 TLR5 TLR8 TMCC3 TMED5 TMEM109 TMEM120A TMEM165 TMEM204 TMEM33 TMEM38A TMEM63A TMEM70 TMEM88 TNFAIP6 TNFRSF12A TOB1 TP53I11 TP53I3 TRA TRAF2 TRAPPC6A TRIB1 TRIM25 TRIM28 TRMT6 TRPM2 TSEN54 TSHZ3 TUBA4A TUBB TYSND1 UGCG UPP1 URGCP USP11 VEGFB VNN1 VPS37A VPS54 WBP4 WDFY3 WDR74 ZAP70 ZBTB4 ZDHHC17 ZDHHC20 ZDHHC3 ZFP36 ZNF281 ZNF394 ZNF395 ZNF438 ZNF664
